Paper: PMC5788989
Source: Rummagene, which extracts columns of genes from supplementary tables. Genes are given as human symbols even where the study used another organism, and not in the table's order.

Column: 41598_2018_Article_20243.nxml--Specificity
Caption: The effector T cell cocktail contained monoclonal antibodies against CD3, CD4, CD8, IFN-γ, IL5, IL**1**  Antibodies used for flow cytometryCD3CD4CD8CD25CD69FoxP3Rat IgG2bHamster IgGRat IgG2aIFNIL5IL10IL17AIL22Rat IgG1CD11cMHC IICD19CD80CD86CD103
Genes (12): CD19, CD4, CD69, CD80, CD86, CD8A, IFNA1, IL10, IL17A, IL22, IL5, ITGAE
